Source: Rummagene, which extracts columns of genes from supplementary tables. Genes are given as human symbols even where the study used another organism, and not in the table's order.

Genes (2192): A2M AAK1 AARS1 AASDHPPT AASS ABAT ABCE1 ABCF1 ABHD10 ABHD12 ABHD14B ABI1 ABI2 ABLIM1 ABLIM2 ABRACL ABRAXAS2 ACAA1 ACAA2 ACAD8 ACAD9 ACADM ACADS ACADSB ACADVL ACAP2 ACAT1 ACAT2 ACBD7 ACLY ACO1 ACO2 ACOT13 ACOT2 ACOT7 ACOT9 ACOX1 ACOX3 ACP1 ACSL3 ACSL6 ACSS1 ACSS3 ACTB ACTBL2 ACTC1 ACTN1 ACTN2 ACTN4 ACTR10 ACTR1A ACTR1B ACTR2 ACTR3 ACTR3B ACY1 ACYP1 ACYP2 ADAM11 ADAM22 ADAM23 ADAP1 ADD1 ADD2 ADD3 ADGRL1 ADGRL3 ADH5 ADI1 ADIRF ADK ADO ADPRS ADSL ADSS2 AFDN AFG3L2 AGAP3 AGFG1 AGK AGL AGRN AGT AHCY AHCYL1 AHCYL2 AHNAK AHNAK2 AHSA1 AIF1 AIFM1 AIMP1 AK1 AK2 AK3 AKAP12 AKR1A1 AKR1B1 AKR7A2 AKR7A3 AKT1S1 AKT3 ALAD ALB ALCAM ALDH16A1 ALDH1A1 ALDH1B1 ALDH1L1 ALDH2 ALDH3A2 ALDH4A1 ALDH5A1 ALDH6A1 ALDH7A1 ALDH9A1 ALDOA ALDOC ALYREF AMER2 AMPD2 AMPD3 AMPH ANK2 ANK3 ANKS1B ANLN ANP32A ANP32B ANXA1 ANXA11 ANXA2 ANXA4 ANXA5 ANXA6 ANXA7 AP1B1 AP1G1 AP1M1 AP2A1 AP2A2 AP2B1 AP2M1 AP2S1 AP3B2 AP3D1 AP3M2 APEH APEX1 API5 APLP1 APLP2 APMAP APOA1 APOA4 APOB APOC3 APOD APOE APOL2 APOO APOOL APP APPL1 APPL2 APRT AQP4 ARCN1 ARF3 ARF4 ARF5 ARFIP1 ARFIP2 ARHGAP1 ARHGDIA ARHGDIB ARHGEF7 ARL15 ARL3 ARL8A ARMC1 ARMH3 ARPC1A ARPC2 ARPC3 ARPC4 ARPC5 ARPC5L ARRB1 ARSA ASAH1 ASAP1 ASL ASMTL ASPA ASPH ASRGL1 ASS1 ASTN1 ATG3 ATG7 ATIC ATL1 ATL3 ATOX1 ATP1A1 ATP1A2 ATP1A3 ATP1B1 ATP1B2 ATP2A2 ATP2B1 ATP2B2 ATP2B3 ATP2B4 ATP5F1A ATP5F1B ATP5F1C ATP5F1D ATP5MF ATP5MG ATP5MK ATP5PB ATP5PD ATP5PF ATP5PO ATP6AP1 ATP6V0A1 ATP6V0D1 ATP6V1A ATP6V1B2 ATP6V1C1 ATP6V1D ATP6V1E1 ATP6V1F ATP6V1G2 ATP6V1H ATP8A1 ATP9A ATPAF1 ATPAF2 ATXN10 ATXN2L AUH AZGP1 B2M B4GAT1 BAD BAG3 BAG4 BAG5 BAG6 BAIAP2 BASP1 BAX BBOX1 BCAM BCAN BCAP31 BCAS1 BCAS3 BCAT1 BCKDHA BCL2L13 BCR BCS1L BDH1 BDH2 BIN1 BKGD BLMH BLVRA BLVRB BOLA2 BORCS5 BORCS7 BPGM BPNT1 BRK1 BSG BSN BTF3L4 BUB3 C11orf68 C12orf57 C1QBP C3 C4B C8orf82 CA1 CA2 CAB39 CAB39L CACHD1 CACNA2D1 CACNA2D3 CACNB3 CACYBP CADM1 CADM2 CADM3 CADM4 CADPS CALB1 CALB2 CALD1 CALM1 CALR CALU CAMK2A CAMK2B CAMK2D CAMK2G CAMK4 CAMKV CAND1 CANX CAP1 CAP2 CAPG CAPN1 CAPN2 CAPN5 CAPNS1 CAPRIN1 CAPS CAPZA1 CAPZA2 CAPZB CARHSP1 CARMIL2 CARNS1 CARS1 CARS2 CASK CASKIN1 CAST CASTOR2 CAT CBL CBR1 CBR3 CCAR2 CCDC124 CCDC22 CCDC43 CCDC6 CCNY CCS CCT2 CCT3 CCT4 CCT5 CCT6A CCT7 CCT8 CD200 CD44 CD47 CD81 CD82 CD9 CDC37 CDC42 CDC42EP4 CDC50A CDH13 CDH2 CDKN1B CDS2 CDV3 CEND1 CEP170 CEP41 CES1 CETN2 CFL1 CFL2 CHGA CHGB CHL1 CHMP2A CHMP4B CHMP6 CHN1 CHORDC1 CHP1 CIRBP CISD1 CIT CKAP4 CKAP5 CKB CKMT1A CLASP1 CLASP2 CLIC1 CLIC4 CLIP1 CLIP2 CLPP CLSTN1 CLTA CLTB CLTC CLU CLYBL CMAS CMBL CMPK1 CNDP1 CNDP2 CNKSR3 CNN3 CNOT1 CNOT12 CNP CNPY2 CNRIP1 CNTN1 CNTN2 CNTNAP1 CNTNAP2 CNTNAP4 CNTNAP5 COA3 COASY COMMD3 COMT COPS2 COPS3 COPS4 COPS5 COPS6 COPS7A COPS7B COPS8 COPZ1 COQ3 COQ9 CORO1A CORO1B CORO1C CORO2B COTL1 COX4I1 COX5B COXFA4 CP CPE CPLX1 CPLX2 CPLX3 CPNE1 CPNE3 CPNE5 CPNE6 CPOX CPPED1 CPQ CPT1A CPT2 CRABP1 CRACDL CRAT CRK CRKL CRMP1 CRYAB CRYL1 CRYM CRYZ CRYZL1 CS CSE1L CSNK2A1 CSNK2B CSRP1 CST3 CSTB CSTF2 CSTF3 CTBP1 CTNNA1 CTNNA2 CTNNB1 CTNND2 CTPS2 CTSB CTSD CTTN CUL1 CUL2 CUL3 CUL4A CUL4B CUL5 CUTA CUTC CXADR CYB5A CYB5B CYB5R1 CYB5R2 CYB5R3 CYCS CYFIP1 CYFIP2 CYRIA CYRIB CYTH1 CZIB D2HGDH DAG1 DARS1 DARS2 DAZAP1 DBI DBN1 DBNL DBT DCLK1 DCLK2 DCPH1 DCPS DCTN1 DCTN2 DCTN3 DCTN4 DCTN6 DCUN1D1 DCXR DDAH1 DDAH2 DDB1 DDOST DDT DDX1 DDX17 DDX39B DDX3X DDX6 DECR1 DENR DERA DFFA DGKI DGLUCY DHRS7 DHX15 DIABLO DIP2B DIRAS2 DKK3 DLAT DLD DLG1 DLG2 DLG3 DLG4 DLGAP4 DLST DMTN DMXL2 DNAJA1 DNAJA2 DNAJA4 DNAJB1 DNAJB2 DNAJC5 DNAJC6 DNM1 DNM1L DNM3 DNPEP DOC2A DPH5 DPP10 DPP3 DPP6 DPP7 DPYSL2 DPYSL3 DPYSL4 DPYSL5 DR1 DST DSTN DTNA DUSP3 DUT DYNC1H1 DYNC1I1 DYNC1I2 DYNC1LI2 DYNLL2 DYNLRB1 DYNLT3 ECH1 ECHDC1 ECHS1 ECI1 ECI2 EDF1 EEA1 EEF1A1 EEF1A2 EEF1B2 EEF1D EEF1G EEF2 EFHD2 EHD1 EHD3 EIF1 EIF2B1 EIF2S1 EIF2S2 EIF2S3 EIF3A EIF3B EIF3CL EIF3D EIF3E EIF3F EIF3G EIF3I EIF3J EIF3L EIF3M EIF4A2 EIF4B EIF4E EIF4G1 EIF4H EIF5 EIF5A EIF5B EIF6 ELAVL1 ELAVL2 ELFN2 ELMO1 ELOC EML1 ENAH ENDOD1 ENO1 ENO2 ENOPH1 ENPP4 ENPP5 ENPP6 ENSA EPB41L1 EPB41L2 EPB41L3 EPDR1 EPHA4 EPHX1 EPHX2 EPN1 EPN2 EPRS1 EPS15 EPS15L1 ERAP1 ERH ERI3 ERMN ERO1A ERP29 ERP44 ESD ESYT1 ESYT2 ETF1 ETFA ETFB ETFDH ETHE1 EVL EWSR1 EXOC2 EXOC4 EXOC6B EXOG EZR F13A1 F3 FAAH FABP3 FABP5 FABP6 FABP7 FAH FAHD1 FAHD2A FAM114A2 FAM120A FAM162A FAM169A FAM241B FAM3C FARSA FARSB FASN FBP1 FBXL16 FBXL18 FBXO2 FBXO22 FBXO3 FBXO44 FDPS FDXR FECH FERMT2 FGA FGB FGF1 FGF12 FGG FH FHIT FHL1 FIS1 FKBP1A FKBP2 FKBP3 FKBP4 FKBP5 FLAD1 FLNA FLNB FLNC FLOT1 FLOT2 FMN2 FMNL2 FN3K FN3KRP FNBP1 FNTA FNTB FOLH1 FSCN1 FSD1 FTH1 FTL FTO FUBP1 FUCA1 FUCA2 FUNDC2 FUS FXN FXYD6 G3BP2 G6PD GAA GABARAPL2 GAD2 GALE GALM GAMT GANAB GAP43 GAPDH GARS1 GART GAS7 GATD1 GATM GBA1 GBP1 GCA GCDH GCHFR GCLC GDA GDAP1 GDAP1L1 GDI1 GDI2 GET3 GFAP GFM1 GFPT1 GFUS GGA1 GGA3 GGACT GGCT GGH GGT7 GJA1 GLG1 GLIPR2 GLO1 GLOD4 GLRX3 GLS GLTP GLUD1 GLUL GMDS GMFB GMPPA GMPPB GMPR GMPR2 GMPS GNA11 GNA13 GNAI1 GNAI2 GNAO1 GNAQ GNAS GNAZ GNB1 GNB2 GNB4 GNB5 GNG12 GNG2 GNG4 GNG7 GNPDA1 GNPDA2 GNS GOT1 GOT2 GPC1 GPC5 GPD1 GPD1L GPD2 GPHN GPI GPM6A GPR158 GPR37L1 GPRIN1 GPS1 GPT GPT2 GPX1 GPX4 GRB2 GRHPR GRIA2 GRK2 GRM2 GRPEL1 GSK3A GSK3B GSKIP GSN GSPT1 GSR GSS GSTK1 GSTM1 GSTM2 GSTM3 GSTM5 GSTO1 GSTP1 GSTT1 GSTT2 GSTZ1 GTF2A1 GUCY1B1 GYG1 GYG2 H1-4 H2AX H2BC12 HACD3 HADH HADHA HADHB HAGH HARS1 HBA1 HBB HBD HBG2 HCFC1 HCLS1 HCN2 HDDC2 HDDC3 HDGF HDGFL2 HDGFL3 HDHD2 HDHD3 HEBP1 HEBP2 HEPACAM HEXA HEXB HGS HIBADH HIBCH HIKESHI HINT1 HINT2 HINT3 HIP1R HK1 HLA-A HMBS HMGB1 HMGCL HMGCS1 HMOX2 HNMT HNRNPA1 HNRNPA2B1 HNRNPA3 HNRNPC HNRNPD HNRNPH1 HNRNPH3 HNRNPK HNRNPL HNRNPR HNRNPUL2 HOMER1 HOOK3 HP HPCA HPCAL1 HPCAL4 HPRT1 HPX HRAS HSBP1 HSD17B10 HSD17B4 HSD17B8 HSDL1 HSDL2 HSP90AA1 HSP90AB1 HSP90B1 HSPA12A HSPA13 HSPA1A HSPA2 HSPA4 HSPA4L HSPA5 HSPA8 HSPA9 HSPB1 HSPBP1 HSPD1 HSPE1 HSPH1 HTT HUWE1 HYCC2 HYI HYOU1 HYPK IAH1 IARS1 IARS2 IBA57 ICAM1 ICAM5 IDE IDH1 IDH2 IDH3A IDH3B IDI1 IDS IGBP1 IGF2R IGSF8 ILF2 ILF3 IMMT IMPA1 INA INPP1 INPP5A IPO5 IPO7 IQGAP1 IRGQ ISOC1 ISOC2 IST1 ISYNA1 ITFG1 ITGA7 ITGAV ITGB1 ITGB8 ITIH2 ITIH4 ITPA ITPK1 ITPR1 ITSN1 IVD JAM3 JMJD7 JPT1 KARS1 KATNAL1 KBTBD11 KCTD12 KCTD4 KDSR KGD4 KHDRBS1 KHSRP KIAA0513 KIF1A KIF21A KIF2A KIF5B KIF5C KLC1 KPNA3 KPNA4 KPNB1 KRAS KRT1 KRT10 KRT2 KRT9 KTN1 KYAT1 KYAT3 L1CAM L2HGDH LACTB LACTB2 LAMB2 LAMC1 LAMP1 LAMP2 LAMTOR1 LAMTOR2 LANCL1 LANCL2 LAP3 LARS1 LASP1 LCMT1 LCP1 LDHA LDHB LETM1 LGALS1 LGALS3 LGALS3BP LGALSL LGI1 LHPP LIMCH1 LIN7A LINGO1 LIPA LLGL1 LMAN2 LMNA LMNB2 LNPK LOC102724023 LONP1 LRP1 LRPAP1 LRPPRC LRRC40 LRRC47 LRRC57 LRRC8A LRRFIP1 LSAMP LSM1 LSM12 LSM8 LTA4H LYPLA1 LYPLAL1 LYRM7 LYSMD1 LZIC LZTFL1 MACF1 MACROD1 MACROD2 MADD MAG MAGI1 MAGI3 MAN2C1 MAOA MAOB MAP1A MAP1B MAP1LC3B2 MAP2 MAP2K1 MAP2K2 MAP2K4 MAP4 MAP6 MAP7D1 MAP7D2 MAPK1 MAPK3 MAPK8IP3 MAPK9 MAPRE1 MAPRE2 MAPRE3 MAPT MARCKS MARCKSL1 MARS1 MARS2 MAT2A MAT2B MATR3 MBLAC1 MBLAC2 MBP MCAM MCAT MCCC1 MCCC2 MCEE MCRIP1 MCTS1 MDH1 MDH2 ME1 ME2 ME3 MECR MEMO1 MESD METAP2 METTL26 MGLL MGST3 MIF MINK1 MLC1 MLYCD MMAB MMUT MOB1B MOCS2 MOG MOGS MON2 MOSPD2 MPI MPP1 MPST MRAS MROH1 MRPL12 MRPL49 MRPS17 MRPS27 MSN MT-CO2 MTAP MTCL3 MTDH MTHFD1 MTMR12 MTMR2 MTPN MTSS2 MTX1 MVP MXRA7 MYG1 MYH10 MYH9 MYL12B MYL6 MYLK MYO5A MYO6 NAA10 NAA15 NAA25 NACA NADK2 NAE1 NAGK NAMPT NANS NAP1L1 NAP1L4 NAPA NAPB NAPEPLD NAPG NARS1 NAXD NAXE NBEA NCALD NCAM1 NCAM2 NCAN NCDN NCEH1 NCKAP1 NCOA7 NCS1 NCSTN NDEL1 NDRG1 NDRG2 NDRG3 NDRG4 NDUFA10 NDUFA13 NDUFA5 NDUFA9 NDUFAB1 NDUFAF5 NDUFAF7 NDUFS1 NDUFS2 NDUFS3 NDUFS8 NDUFV1 NDUFV2 NEBL NECAB1 NECAB2 NECAP1 NECTIN1 NEFH NEFL NEFM NELL2 NENF NEO1 NES NFASC NFS1 NFU1 NHERF1 NHERF2 NHLRC2 NIBAN2 NIF3L1 NIPSNAP1 NIPSNAP2 NIPSNAP3A NIPSNAP3B NIT1 NIT2 NLGN2 NLN NME1 NME2 NMT1 NNT NOL3 NOMO3 NPEPPS NPLOC4 NPM1 NPTN NPTX1 NPTXR NQO1 NQO2 NRBP1 NRCAM NRP2 NRXN1 NRXN3 NSF NSFL1C NT5C NT5C2 NT5DC1 NT5DC3 NTM NUCB1 NUCB2 NUCKS1 NUCLEOLIN NUDC NUDCD3 NUDT1 NUDT16 NUDT2 NUDT21 NUDT3 NUDT5 NUMA1 NUMBL NUTF2 OAT OGA OGDH OGDHL OGFRL1 OLA1 OMG OPA1 OPALIN OPCML ORM1 ORM2 OSBP OSBPL1A OSGEP OSTF1 OTUB1 OXCT1 OXR1 OXSM OXSR1 P4HB PA2G4 PABPC1 PABPC4 PACS1 PACS2 PACSIN1 PACSIN2 PACSIN3 PADI2 PAFAH1B1 PAFAH1B2 PAFAH1B3 PAICS PAIP1 PAK1 PAK2 PAK3 PALM PALM2AKAP2 PAM PAPSS1 PARK7 PARP1 PARVA PAXX PBDC1 PBLD PBXIP1 PC PCBD1 PCBD2 PCBP1 PCBP2 PCCA PCCB PCDH1 PCDH7 PCLO PCMT1 PCNP PCP4 PCSK1N PCSK2 PCYOX1 PCYT2 PDAP1 PDCD10 PDCD5 PDCD6 PDCD6IP PDE12 PDE1A PDE1B PDE1C PDE2A PDE6D PDHA1 PDHB PDHX PDIA3 PDIA4 PDIA6 PDK2 PDK3 PDLIM3 PDLIM5 PDXK PDXP PEA15 PEBP1 PEF1 PEPD PFAS PFDN1 PFDN2 PFDN4 PFDN5 PFDN6 PFKFB2 PFKL PFKM PFKP PFN1 PFN2 PGAM1 PGAM2 PGAM5 PGD PGK1 PGLS PGM1 PGM2 PGM2L1 PGM3 PGP PGRMC1 PGRMC2 PHB1 PHB2 PHF24 PHGDH PHPT1 PHYHD1 PHYHIP PHYHIPL PICALM PIN1 PIP4K2A PIP4K2B PIP4K2C PIPOX PIR PITHD1 PITPNA PITPNB PITRM1 PKM PLBD2 PLCB1 PLCD1 PLCG1 PLCL1 PLCXD3 PLD3 PLEC PLIN3 PLIN4 PLLP PLP1 PLPBP PLPP3 PLS3 PLXNA1 PLXNA4 PLXNB1 PLXNC1 PMP2 PMPCA PMPCB PNMA8B PNP PNPO POGLUT3 PON2 PPA1 PPA2 PPAT PPFIA3 PPIA PPIB PPIL1 PPM1A PPM1B PPM1E PPM1F PPM1H PPME1 PPP1CB PPP1CC PPP1R11 PPP1R12A PPP1R1B PPP1R2 PPP1R21 PPP1R7 PPP2CA PPP2R1A PPP2R2A PPP2R2D PPP2R5A PPP2R5C PPP2R5E PPP3CA PPP3CB PPP3R1 PPP5C PPT1 PRAF2 PRCP PRDX1 PRDX2 PRDX3 PRDX4 PRDX5 PRDX6 PREP PREPL PRKACA PRKACB PRKAR1A PRKAR2A PRKAR2B PRKCA PRKCE PRKCSH PRKDC PRKG1 PRMT1 PRMT5 PRNP PRODH PRPF19 PRPS1 PRPSAP1 PRPSAP2 PRRC2A PRRT1 PRRT2 PRUNE2 PRXL2A PRXL2B PSAP PSAT1 PSD3 PSIP1 PSMA1 PSMA2 PSMA3 PSMA4 PSMA5 PSMA6 PSMA7 PSMB1 PSMB2 PSMB3 PSMB4 PSMB5 PSMB6 PSMB7 PSMC1 PSMC2 PSMC3 PSMC4 PSMC5 PSMC6 PSMD1 PSMD10 PSMD11 PSMD12 PSMD13 PSMD2 PSMD3 PSMD4 PSMD5 PSMD6 PSMD7 PSMD9 PSME1 PSME2 PSME3 PSMF1 PSPC1 PTBP2 PTGDS PTGES2 PTGES3 PTGFRN PTGR1 PTGR2 PTK2 PTK2B PTMA PTPA PTPN11 PTPN23 PTPRA PTPRD PTPRF PTPRG PTPRN PTPRS PTPRZ1 PUF60 PURA PVALB PYGB PYGL PYGM PYM1 QARS1 QDPR RAB10 RAB11A RAB11FIP5 RAB12 RAB14 RAB18 RAB1A RAB21 RAB23 RAB27B RAB2A RAB31 RAB3A RAB3B RAB3C RAB4A RAB4B RAB5A RAB5B RAB5C RAB6A RAB6B RAB7A RAB8A RAB8B RABEP1 RABGAP1 RABGEF1 RABGGTA RABL6 RAC1 RACK1 RAD23A RAD23B RALA RAN RANBP1 RANGAP1 RAP1B RAP1GAP RAP1GDS1 RAP2A RAP2B RAPGEF2 RARS1 RASA1 RASAL1 RBBP4 RBBP9 RBKS RBMX RBP1 RBX1 RCN1 RCN2 RDX REEP5 RELCH RENBP REPS1 REXO2 RGN RGS7 RHOA RHOB RIDA RIMOC1 RIMS1 RMDN1 RMDN3 RNASET2 RNH1 RNPEP RO60 ROCK2 RPA2 RPE RPH3A RPL10 RPL10A RPL11 RPL12 RPL13 RPL13A RPL14 RPL15 RPL17 RPL18 RPL19 RPL21 RPL22 RPL23A RPL24 RPL28 RPL3 RPL4 RPL5 RPL6 RPL7 RPL7A RPL9 RPLP0 RPLP2 RPN1 RPN2 RPS10 RPS11 RPS13 RPS14 RPS15 RPS15A RPS18 RPS19 RPS2 RPS21 RPS23 RPS24 RPS25 RPS27 RPS28 RPS3 RPS3A RPS4X RPS5 RPS6 RPS6KA2 RPS7 RPS8 RPS9 RPSA RRAS RRBP1 RTCB RTN1 RTN3 RTN4 RTN4RL2 RTRAF RUFY3 RUVBL1 RUVBL2 RYR2 S100A1 S100A11 S100A13 S100A16 S100A6 S100A8 S100A9 S100B SAFB SAR1B SARNP SARS1 SARS2 SBDS SBF1 SCAI SCAMP1 SCAMP3 SCARB2 SCCPDH SCFD1 SCG2 SCG3 SCIN SCLY SCP2 SCPEP1 SCRN1 SCRN2 SCRN3 SCYL2 SDC4 SDHA SDHB SEC13 SEC22B SEC23A SEC31A SELENBP1 SELENOF SEPTIN10 SEPTIN11 SEPTIN2 SEPTIN3 SEPTIN4 SEPTIN5 SEPTIN6 SEPTIN7 SEPTIN8 SEPTIN9 SERBP1 SERPINA1 SERPINA3 SERPINB1 SERPINB6 SERPINB9 SERPINC1 SERPIND1 SERPINE2 SERPINF1 SERPING1 SERPINI1 SET SETD3 SETD7 SEZ6L2 SF3B2 SF3B3 SFPQ SFXN1 SFXN3 SFXN5 SGIP1 SGTA SGTB SH3BGRL SH3BGRL2 SH3BGRL3 SH3GL1 SH3GL2 SH3GL3 SH3GLB1 SH3GLB2 SH3KBP1 SHANK2 SHMT2 SHOC2 SHPK SHTN1 SIAE SIRPA SIRT2 SIRT5 SKP1 SLC12A2 SLC12A5 SLC16A1 SLC17A6 SLC17A7 SLC1A2 SLC1A3 SLC1A4 SLC25A11 SLC25A12 SLC25A22 SLC25A3 SLC25A4 SLC25A5 SLC2A13 SLC2A3 SLC30A1 SLC32A1 SLC3A2 SLC44A1 SLC4A4 SLC6A1 SLC6A11 SLC6A17 SLC7A14 SLC8A1 SLC8A2 SLC9A1 SLK SMARCC2 SMS SNAP25 SNAP29 SNAP91 SNAPIN SNCA SNCB SNCG SND1 SNRPD3 SNTA1 SNTB1 SNX1 SNX2 SNX4 SNX5 SNX6 SOD1 SOD2 SOD3 SORBS1 SORD SORT1 SPAG9 SPARC SPARCL1 SPART SPP1 SPR SPTAN1 SPTB SPTBN1 SPTBN2 SRA1 SRCIN1 SRGAP2 SRGAP3 SRI SRM SRP14 SRP54 SRP68 SRP72 SRP9 SRPK2 SRRT SRSF3 SSB SSBP1 SSR1 ST13 STAM STIP1 STK24 STK32C STMN1 STMN3 STOM STOML2 STRAP STRN STRN3 STUB1 STX12 STX1A STX1B STX7 STX8 STXBP1 STXBP3 SUB1 SUCLA2 SUCLG1 SUCLG2 SUGT1 SULT4A1 SUMF2 SUMO3 SUOX SV2A SV2B SVIP SYAP1 SYN1 SYN2 SYN3 SYNCRIP SYNE1 SYNGR1 SYNJ1 SYNPO SYP SYT1 SYT7 TACC1 TAGLN TAGLN2 TAGLN3 TALDO1 TANGO2 TARS1 TATDN1 TAX1BP3 TBC1D13 TBC1D24 TBC1D5 TBCA TBCB TBCC TBCE TCP1 TF TFAM TFG TFRC TGOLN2 THOP1 THTPA THUMPD1 THY1 THYN1 TIAM2 TIGAR TIMM13 TIMM44 TIMM50 TIMM8A TIPRL TJP1 TJP2 TKFC TKT TLN1 TLN2 TMED10 TMEM132A TMEM163 TMEM65 TMLHE TMOD1 TMOD2 TMPO TMT1A TMX3 TMX4 TNC TNPO1 TNR TOLLIP TOM1 TOM1L2 TOMM70 TOP2B TP53BP1 TPD52 TPD52L1 TPD52L2 TPI1 TPM1 TPM3 TPM4 TPP1 TPP2 TPPP TPPP3 TPR TPRG1L TPT1 TRAP1 TRIM2 TRIO TRNT1 TSC22D1 TSG101 TSLIG3B TSN TSNAX TSPAN15 TST TTC1 TTPAL TTR TUBA1A TUBA4A TUBA8 TUBB TUBB2A TUBB3 TUBB4A TUBB4B TWF1 TWF2 TXN TXN2 TXNDC17 TXNL1 TXNRD1 TYMP U2AF2 UAP1 UBA1 UBA2 UBA3 UBA6 UBAP2L UBB UBE2H UBE2K UBE2L3 UBE2M UBE2N UBE2O UBE2V2 UBE3A UBE4A UBFD1 UBL4A UBQLN1 UBQLN2 UBQLN4 UBR4 UBXN1 UCHL1 UCHL3 UFC1 UFD1 UFM1 UGGT1 UGP2 UPF1 UQCC2 UQCRB UQCRC1 UQCRC2 UQCRFS1 UROD USO1 USP14 USP15 USP5 USP7 USP9X VAC14 VAMP1 VAMP2 VAPA VAPB VARS1 VASP VAT1 VAT1L VBP1 VCAN VCL VCP VDAC1 VDAC2 VGF VIM VPS13A VPS13C VPS26A VPS26B VPS28 VPS29 VPS35 VSNL1 VTA1 VWA5A VWF WARS1 WASF1 WASF3 WASHC1 WASHC2A WASL WBP2 WDFY1 WDR1 WDR37 WDR44 WDR45B WDR47 WDR48 WDR7 WDR77 WFS1 WNK1 XPNPEP1 XPO1 XPO7 XPOT XRCC5 XRCC6 XRN2 YARS1 YBX1 YKT6 YWHAB YWHAE YWHAG YWHAH YWHAQ YWHAZ ZER1 ZPR1 ZRANB2 ZYG11B
Column: mmc1.xlsx-S1b_Identified_Proteins-Unnamed_2
Caption: Supplemental Data S1A, List of the identified proteins in the spectral library. Each protein is identified by its ID code, gene name, number of unique peptides and protein sequence coverage. B, Dia-PASEF identified proteins list. The protein ID code, gene name, full protein name, number of unique peptides, protein sequence coverage and protein quantification information are displayed for each sample. C, Quantified amygdaloid complex proteome in the dia-PASEF analysis. For each sample, the protein ID code, gene name, full protein name, number of unique peptides, protein sequence coverage and protein counting information are shown. D, Heatmap produced from a list of quantified proteins with a p-value cutoff ≤ 0.05. The proteins' ID codes, gene names, full names, the number of unique peptides, the p-value for the t-test comparing the Parkinson’s disease and non-Parkinson’s disease groups, and the quantification data for each protein are all given. E, List of differentially expressed proteins filtered by fold change (≥ 1.3 and ≤ 0.77) and p-value (≤ 0.05). There are indications for each protein: ID code, gene name, full name protein, number unique peptides, p-value, fold change represented in a red/green column of increasing color and quantification data. F, List of the 25 α-synuclein-interacting proteins that are differentially expressed in the amygdala complex in Parkinson's disease. The list was created by comparing (in Venny 2.1, https://bioinfogp.cnb.csic.es/tools/venny/) the 562 proteins that interact with α-synuclein (from BioGRID 4.4.211, https://thebiogrid.org/) and the 199 differentially expressed proteins from proteomic analysis. G, List of the 46 differentially expressed proteins that have synaptic gene ontology annotations (SynGO 20210225, www.syngoportal.org). For each protein, the GO term name and GO domain CC, cellular component, BP, biological process are provided. H, IPA analysis reveals disease and function annotations that are altered (activated or decreased) as a result of upregulation or downregulation of differentially expressed proteins (DEPs) in the human amygdaloid complex (AC) in Parkinson's disease (PD)

Genes (2159): A2M AAK1 AARS1 AASDHPPT AASS ABAT ABCE1 ABCF1 ABHD10 ABHD12 ABHD14B ABI1 ABI2 ABLIM2 ABRACL ABRAXAS2 ACAA1 ACAA2 ACAD8 ACAD9 ACADM ACADS ACADSB ACADVL ACAT1 ACAT2 ACBD7 ACLY ACO1 ACO2 ACOT13 ACOT2 ACOT7 ACOT9 ACOX1 ACOX3 ACP1 ACSL3 ACSL6 ACSS1 ACSS3 ACTB ACTBL2 ACTC1 ACTN1 ACTN2 ACTN4 ACTR10 ACTR1A ACTR1B ACTR2 ACTR3 ACTR3B ACY1 ACYP1 ACYP2 ADAM11 ADAM22 ADAM23 ADAP1 ADD1 ADD2 ADD3 ADGRL1 ADGRL3 ADH5 ADI1 ADIRF ADK ADO ADPRS ADSL ADSS2 AFDN AFG3L2 AGAP3 AGFG1 AGK AGL AGRN AGT AHCY AHCYL1 AHCYL2 AHNAK AHNAK2 AHSA1 AIF1 AIFM1 AIMP1 AK1 AK2 AK3 AKAP12 AKR1A1 AKR1B1 AKR7A2 AKR7A3 AKT1S1 AKT3 ALAD ALB ALCAM ALDH16A1 ALDH1A1 ALDH1B1 ALDH1L1 ALDH2 ALDH3A2 ALDH4A1 ALDH5A1 ALDH6A1 ALDH7A1 ALDH9A1 ALDOA ALDOC ALYREF AMER2 AMPD2 AMPD3 AMPH ANK2 ANK3 ANKS1B ANLN ANP32A ANP32B ANXA1 ANXA11 ANXA2 ANXA4 ANXA5 ANXA6 ANXA7 AP1B1 AP1G1 AP1M1 AP2A1 AP2A2 AP2B1 AP2M1 AP2S1 AP3B2 AP3D1 AP3M2 APEH APEX1 API5 APLP1 APLP2 APMAP APOA1 APOA4 APOB APOD APOE APOL2 APOO APOOL APP APPL1 APPL2 APRT AQP4 ARCN1 ARF3 ARF4 ARF5 ARFIP1 ARFIP2 ARHGAP1 ARHGDIA ARHGDIB ARHGEF7 ARL15 ARL3 ARL8A ARMC1 ARMH3 ARPC1A ARPC2 ARPC3 ARPC4 ARPC5 ARPC5L ARRB1 ARSA ASAH1 ASAP1 ASL ASMTL ASPA ASPH ASRGL1 ASS1 ASTN1 ATG3 ATG7 ATIC ATL1 ATL3 ATOX1 ATP1A1 ATP1A2 ATP1A3 ATP1B1 ATP1B2 ATP2A2 ATP2B1 ATP2B2 ATP2B3 ATP2B4 ATP5F1A ATP5F1B ATP5F1C ATP5F1D ATP5MF ATP5MG ATP5MK ATP5PB ATP5PD ATP5PF ATP5PO ATP6AP1 ATP6V0A1 ATP6V0D1 ATP6V1A ATP6V1B2 ATP6V1C1 ATP6V1D ATP6V1E1 ATP6V1F ATP6V1G2 ATP6V1H ATP8A1 ATP9A ATPAF1 ATPAF2 ATXN10 ATXN2L AUH AZGP1 B2M B4GAT1 BAD BAG3 BAG4 BAG5 BAG6 BAIAP2 BASP1 BAX BBOX1 BCAM BCAN BCAP31 BCAS1 BCAS3 BCAT1 BCKDHA BCL2L13 BCR BCS1L BDH1 BDH2 BIN1 BKGD BLMH BLVRA BLVRB BOLA2 BORCS5 BORCS7 BPGM BPNT1 BRK1 BSG BSN BTF3L4 BUB3 C11orf68 C12orf57 C1QBP C3 C4B C8orf82 CA1 CA2 CAB39 CAB39L CACHD1 CACNA2D1 CACNA2D3 CACYBP CADM1 CADM2 CADM3 CADM4 CADPS CALB1 CALB2 CALD1 CALM1 CALR CALU CAMK2A CAMK2B CAMK2D CAMK2G CAMK4 CAMKV CAND1 CANX CAP1 CAP2 CAPG CAPN1 CAPN2 CAPN5 CAPNS1 CAPRIN1 CAPS CAPZA1 CAPZA2 CAPZB CARHSP1 CARMIL2 CARNS1 CARS1 CARS2 CASK CASKIN1 CAST CASTOR2 CAT CBR1 CBR3 CCAR2 CCDC124 CCDC22 CCDC43 CCDC6 CCNY CCS CCT2 CCT3 CCT4 CCT5 CCT6A CCT7 CCT8 CD200 CD44 CD47 CD81 CD82 CD9 CDC37 CDC42 CDC42EP4 CDC50A CDH13 CDH2 CDKN1B CDS2 CDV3 CEND1 CEP170 CEP41 CES1 CETN2 CFL1 CFL2 CHGA CHGB CHL1 CHMP2A CHMP4B CHMP6 CHN1 CHORDC1 CHP1 CIRBP CISD1 CIT CKAP5 CKB CKMT1A CLASP1 CLASP2 CLIC1 CLIC4 CLIP1 CLIP2 CLPP CLSTN1 CLTA CLTB CLTC CLU CLYBL CMAS CMBL CMPK1 CNDP1 CNDP2 CNKSR3 CNN3 CNOT1 CNOT12 CNP CNPY2 CNRIP1 CNTN1 CNTN2 CNTNAP1 CNTNAP2 CNTNAP4 CNTNAP5 COA3 COMMD3 COMT COPS2 COPS3 COPS4 COPS5 COPS6 COPS7A COPS7B COPS8 COPZ1 COQ3 COQ9 CORO1A CORO1B CORO1C CORO2B COTL1 COX4I1 COX5B COXFA4 CP CPE CPLX1 CPLX2 CPLX3 CPNE1 CPNE3 CPNE5 CPNE6 CPOX CPPED1 CPQ CPT1A CPT2 CRABP1 CRACDL CRAT CRK CRKL CRMP1 CRYAB CRYL1 CRYM CRYZ CRYZL1 CS CSE1L CSNK2A1 CSNK2B CSRP1 CST3 CSTB CSTF2 CSTF3 CTBP1 CTNNA1 CTNNA2 CTNNB1 CTNND2 CTPS2 CTSB CTSD CTTN CUL1 CUL2 CUL3 CUL4A CUL4B CUL5 CUTA CUTC CXADR CYB5A CYB5B CYB5R1 CYB5R2 CYB5R3 CYCS CYFIP1 CYFIP2 CYRIA CYRIB CYTH1 CZIB D2HGDH DAG1 DARS1 DARS2 DAZAP1 DBI DBN1 DBNL DBT DCLK1 DCLK2 DCPH1 DCPS DCTN1 DCTN2 DCTN3 DCTN4 DCTN6 DCUN1D1 DCXR DDAH1 DDAH2 DDB1 DDOST DDT DDX1 DDX17 DDX39B DDX6 DECR1 DENR DERA DFFA DGKI DGLUCY DHRS7 DHX15 DIABLO DIP2B DIRAS2 DKK3 DLAT DLD DLG1 DLG2 DLG3 DLG4 DLGAP4 DLST DMTN DMXL2 DNAJA1 DNAJA2 DNAJA4 DNAJB1 DNAJB2 DNAJC5 DNAJC6 DNM1 DNM1L DNM3 DNPEP DOC2A DPH5 DPP10 DPP3 DPP6 DPP7 DPYSL2 DPYSL3 DPYSL4 DPYSL5 DR1 DST DSTN DTNA DUSP3 DUT DYNC1H1 DYNC1I1 DYNC1I2 DYNC1LI2 DYNLL2 DYNLRB1 DYNLT3 ECH1 ECHDC1 ECHS1 ECI1 ECI2 EDF1 EEA1 EEF1A1 EEF1A2 EEF1B2 EEF1D EEF1G EEF2 EFHD2 EHD1 EHD3 EIF1 EIF2B1 EIF2S1 EIF2S2 EIF2S3 EIF3A EIF3B EIF3CL EIF3D EIF3E EIF3F EIF3G EIF3I EIF3J EIF3L EIF3M EIF4A2 EIF4B EIF4E EIF4G1 EIF4H EIF5 EIF5A EIF5B EIF6 ELAVL1 ELAVL2 ELFN2 ELMO1 ELOC ENAH ENDOD1 ENO1 ENO2 ENOPH1 ENPP4 ENPP5 ENPP6 ENSA EPB41L1 EPB41L2 EPB41L3 EPDR1 EPHA4 EPHX1 EPHX2 EPN1 EPN2 EPRS1 EPS15 EPS15L1 ERAP1 ERH ERI3 ERMN ERO1A ERP29 ERP44 ESD ESYT1 ETF1 ETFA ETFB ETFDH ETHE1 EVL EWSR1 EXOC2 EXOC6B EXOG EZR F13A1 F3 FAAH FABP3 FABP5 FABP6 FABP7 FAH FAHD1 FAHD2A FAM114A2 FAM120A FAM162A FAM169A FAM241B FAM3C FARSA FARSB FASN FBP1 FBXL16 FBXL18 FBXO2 FBXO22 FBXO3 FBXO44 FDPS FDXR FECH FERMT2 FGA FGB FGF1 FGF12 FGG FH FHIT FHL1 FIS1 FKBP1A FKBP2 FKBP3 FKBP4 FKBP5 FLAD1 FLNA FLNB FLNC FLOT1 FLOT2 FMN2 FMNL2 FN3K FN3KRP FNBP1 FNTA FNTB FOLH1 FSCN1 FSD1 FTH1 FTL FTO FUBP1 FUCA1 FUCA2 FUNDC2 FUS FXN FXYD6 G3BP2 G6PD GAA GABARAPL2 GAD2 GALE GALM GAMT GANAB GAP43 GAPDH GARS1 GART GAS7 GATD1 GATM GBA1 GBP1 GCA GCDH GCHFR GCLC GDA GDAP1 GDAP1L1 GDI1 GDI2 GET3 GFAP GFM1 GFPT1 GFUS GGA1 GGA3 GGACT GGCT GGH GGT7 GJA1 GLG1 GLIPR2 GLO1 GLOD4 GLRX3 GLS GLTP GLUD1 GLUL GMDS GMFB GMPPA GMPPB GMPR GMPR2 GMPS GNA11 GNA13 GNAI1 GNAI2 GNAO1 GNAQ GNAS GNAZ GNB1 GNB2 GNB4 GNB5 GNG12 GNG2 GNG4 GNG7 GNPDA1 GNPDA2 GNS GOT1 GOT2 GPC1 GPC5 GPD1 GPD1L GPD2 GPHN GPI GPM6A GPR158 GPR37L1 GPRIN1 GPS1 GPT GPT2 GPX1 GPX4 GRB2 GRHPR GRIA2 GRK2 GRM2 GRPEL1 GSK3A GSK3B GSKIP GSN GSPT1 GSR GSS GSTK1 GSTM1 GSTM2 GSTM3 GSTM5 GSTO1 GSTP1 GSTT1 GSTT2 GSTZ1 GTF2A1 GUCY1B1 GYG1 GYG2 H1-4 H2AX H2BC12 HACD3 HADH HADHA HADHB HAGH HARS1 HBA1 HBB HBD HBG2 HCFC1 HCLS1 HCN2 HDDC2 HDDC3 HDGF HDGFL2 HDGFL3 HDHD2 HDHD3 HEBP1 HEBP2 HEPACAM HEXA HEXB HGS HIBADH HIBCH HIKESHI HINT1 HINT2 HINT3 HIP1R HK1 HLA-A HMBS HMGB1 HMGCL HMGCS1 HMOX2 HNMT HNRNPA1 HNRNPA2B1 HNRNPA3 HNRNPC HNRNPD HNRNPH1 HNRNPH3 HNRNPK HNRNPL HNRNPR HNRNPUL2 HOMER1 HOOK3 HP HPCA HPCAL1 HPCAL4 HPRT1 HPX HRAS HSBP1 HSD17B10 HSD17B4 HSD17B8 HSDL1 HSDL2 HSP90AA1 HSP90AB1 HSP90B1 HSPA12A HSPA13 HSPA1A HSPA2 HSPA4 HSPA4L HSPA5 HSPA8 HSPA9 HSPB1 HSPBP1 HSPD1 HSPE1 HSPH1 HTT HUWE1 HYCC2 HYI HYOU1 HYPK IAH1 IARS1 IARS2 ICAM1 ICAM5 IDE IDH1 IDH2 IDH3A IDH3B IDI1 IDS IGBP1 IGF2R IGSF8 ILF2 ILF3 IMMT IMPA1 INA INPP1 INPP5A IPO5 IPO7 IQGAP1 IRGQ ISOC1 ISOC2 IST1 ISYNA1 ITFG1 ITGA7 ITGAV ITGB1 ITGB8 ITIH2 ITIH4 ITPA ITPK1 ITPR1 ITSN1 IVD JAM3 JMJD7 JPT1 KARS1 KATNAL1 KBTBD11 KCTD12 KCTD4 KDSR KGD4 KHDRBS1 KHSRP KIAA0513 KIF1A KIF21A KIF2A KIF5B KIF5C KLC1 KPNA3 KPNA4 KPNB1 KRAS KRT1 KRT10 KRT2 KRT9 KTN1 KYAT1 KYAT3 L1CAM L2HGDH LACTB LACTB2 LAMB2 LAMC1 LAMP1 LAMP2 LAMTOR1 LAMTOR2 LANCL1 LANCL2 LAP3 LARS1 LASP1 LCMT1 LCP1 LDHA LDHB LETM1 LGALS1 LGALS3 LGALS3BP LGALSL LGI1 LHPP LIMCH1 LIN7A LINGO1 LIPA LLGL1 LMAN2 LMNA LMNB2 LNPK LOC102724023 LONP1 LRP1 LRPAP1 LRPPRC LRRC40 LRRC47 LRRC57 LRRC8A LRRFIP1 LSAMP LSM1 LSM12 LSM8 LTA4H LYPLA1 LYPLAL1 LYRM7 LYSMD1 LZIC LZTFL1 MACF1 MACROD1 MACROD2 MADD MAG MAGI1 MAGI3 MAN2C1 MAOA MAOB MAP1A MAP1B MAP1LC3B2 MAP2 MAP2K1 MAP2K2 MAP2K4 MAP4 MAP6 MAP7D1 MAP7D2 MAPK1 MAPK3 MAPK8IP3 MAPK9 MAPRE1 MAPRE2 MAPRE3 MAPT MARCKS MARCKSL1 MARS1 MARS2 MAT2A MAT2B MATR3 MBLAC1 MBLAC2 MBP MCAM MCAT MCCC1 MCCC2 MCEE MCRIP1 MCTS1 MDH1 MDH2 ME1 ME2 ME3 MECR MEMO1 MESD METAP2 METTL26 MGLL MGST3 MIF MINK1 MLC1 MLYCD MMAB MMUT MOB1B MOCS2 MOG MOGS MON2 MOSPD2 MPI MPP1 MPST MRAS MROH1 MRPL12 MRPL49 MRPS17 MRPS27 MSN MT-CO2 MTAP MTCL3 MTDH MTHFD1 MTMR12 MTMR2 MTPN MTSS2 MTX1 MVP MXRA7 MYG1 MYH10 MYH9 MYL12B MYL6 MYLK MYO5A MYO6 NAA10 NAA15 NAA25 NACA NADK2 NAE1 NAGK NAMPT NANS NAP1L1 NAP1L4 NAPA NAPB NAPEPLD NAPG NARS1 NAXD NAXE NBEA NCALD NCAM1 NCAM2 NCAN NCDN NCEH1 NCKAP1 NCOA7 NCS1 NCSTN NDEL1 NDRG1 NDRG2 NDRG3 NDRG4 NDUFA10 NDUFA13 NDUFA5 NDUFA9 NDUFAB1 NDUFAF5 NDUFAF7 NDUFS1 NDUFS2 NDUFS3 NDUFS8 NDUFV1 NDUFV2 NEBL NECAB1 NECAB2 NECAP1 NECTIN1 NEFH NEFL NEFM NELL2 NENF NEO1 NES NFASC NFS1 NFU1 NHERF1 NHERF2 NHLRC2 NIBAN2 NIF3L1 NIPSNAP1 NIPSNAP2 NIPSNAP3A NIPSNAP3B NIT1 NIT2 NLGN2 NLN NME1 NME2 NMT1 NNT NOL3 NOMO3 NPEPPS NPLOC4 NPM1 NPTN NPTX1 NPTXR NQO1 NQO2 NRBP1 NRCAM NRP2 NRXN1 NRXN3 NSF NSFL1C NT5C NT5C2 NT5DC1 NT5DC3 NTM NUCB1 NUCB2 NUCKS1 NUCLEOLIN NUDC NUDCD3 NUDT1 NUDT16 NUDT2 NUDT21 NUDT3 NUDT5 NUMA1 NUMBL NUTF2 OAT OGA OGDH OGDHL OGFRL1 OLA1 OMG OPA1 OPALIN OPCML ORM1 ORM2 OSBP OSBPL1A OSGEP OSTF1 OTUB1 OXCT1 OXR1 OXSM OXSR1 P4HB PA2G4 PABPC1 PABPC4 PACS1 PACS2 PACSIN1 PACSIN2 PACSIN3 PADI2 PAFAH1B1 PAFAH1B2 PAFAH1B3 PAICS PAIP1 PAK1 PAK2 PAK3 PALM PALM2AKAP2 PAM PAPSS1 PARK7 PARP1 PARVA PAXX PBDC1 PBLD PBXIP1 PC PCBD1 PCBD2 PCBP1 PCBP2 PCCA PCCB PCDH1 PCDH7 PCLO PCMT1 PCNP PCP4 PCSK1N PCSK2 PCYOX1 PCYT2 PDAP1 PDCD10 PDCD5 PDCD6 PDCD6IP PDE12 PDE1A PDE1C PDE2A PDE6D PDHA1 PDHB PDHX PDIA3 PDIA4 PDIA6 PDK2 PDK3 PDLIM3 PDLIM5 PDXK PDXP PEA15 PEBP1 PEF1 PEPD PFAS PFDN1 PFDN2 PFDN4 PFDN5 PFDN6 PFKFB2 PFKL PFKM PFKP PFN1 PFN2 PGAM1 PGAM2 PGAM5 PGD PGK1 PGLS PGM1 PGM2 PGM2L1 PGM3 PGP PGRMC1 PGRMC2 PHB1 PHB2 PHF24 PHGDH PHPT1 PHYHD1 PHYHIP PHYHIPL PICALM PIN1 PIP4K2A PIP4K2B PIP4K2C PIPOX PIR PITHD1 PITPNA PITPNB PITRM1 PKM PLBD2 PLCB1 PLCD1 PLCG1 PLCL1 PLCXD3 PLD3 PLEC PLIN3 PLIN4 PLLP PLP1 PLPBP PLPP3 PLS3 PLXNA1 PLXNA4 PLXNB1 PMP2 PMPCA PMPCB PNMA8B PNP PNPO POGLUT3 PON2 PPA1 PPA2 PPAT PPFIA3 PPIA PPIB PPIL1 PPM1A PPM1B PPM1E PPM1F PPM1H PPME1 PPP1CB PPP1CC PPP1R11 PPP1R12A PPP1R1B PPP1R2 PPP1R21 PPP1R7 PPP2CA PPP2R1A PPP2R2A PPP2R2D PPP2R5A PPP2R5C PPP2R5E PPP3CA PPP3CB PPP3R1 PPP5C PPT1 PRAF2 PRCP PRDX1 PRDX2 PRDX3 PRDX4 PRDX5 PRDX6 PREP PREPL PRKACA PRKACB PRKAR1A PRKAR2A PRKAR2B PRKCA PRKCE PRKCSH PRKDC PRKG1 PRMT1 PRMT5 PRNP PRODH PRPF19 PRPS1 PRPSAP1 PRPSAP2 PRRT1 PRRT2 PRUNE2 PRXL2A PRXL2B PSAP PSAT1 PSD3 PSIP1 PSMA1 PSMA2 PSMA3 PSMA4 PSMA5 PSMA6 PSMA7 PSMB1 PSMB2 PSMB3 PSMB4 PSMB5 PSMB6 PSMB7 PSMC1 PSMC2 PSMC3 PSMC4 PSMC5 PSMC6 PSMD1 PSMD10 PSMD11 PSMD12 PSMD13 PSMD2 PSMD3 PSMD4 PSMD5 PSMD6 PSMD7 PSMD9 PSME1 PSME2 PSME3 PSMF1 PSPC1 PTGDS PTGES2 PTGES3 PTGFRN PTGR1 PTGR2 PTK2 PTK2B PTMA PTPA PTPN11 PTPRA PTPRD PTPRF PTPRG PTPRN PTPRS PTPRZ1 PUF60 PURA PVALB PYGB PYGL PYGM PYM1 QDPR RAB10 RAB11A RAB11FIP5 RAB12 RAB14 RAB18 RAB1A RAB21 RAB23 RAB27B RAB2A RAB31 RAB3A RAB3B RAB3C RAB4A RAB4B RAB5A RAB5B RAB5C RAB6A RAB6B RAB7A RAB8A RAB8B RABEP1 RABGAP1 RABGGTA RABL6 RAC1 RACK1 RAD23A RAD23B RALA RAN RANBP1 RANGAP1 RAP1B RAP1GAP RAP1GDS1 RAP2A RAP2B RARS1 RASA1 RASAL1 RBBP4 RBBP9 RBKS RBMX RBP1 RCN1 RCN2 RDX REEP5 RELCH RENBP REPS1 REXO2 RGN RGS7 RHOA RHOB RIDA RIMOC1 RIMS1 RMDN1 RMDN3 RNASET2 RNH1 RNPEP RO60 ROCK2 RPA2 RPE RPH3A RPL10 RPL10A RPL11 RPL12 RPL13 RPL13A RPL14 RPL15 RPL17 RPL18 RPL19 RPL21 RPL22 RPL23A RPL28 RPL3 RPL4 RPL5 RPL6 RPL7 RPL7A RPL9 RPLP0 RPLP2 RPN1 RPN2 RPS10 RPS11 RPS13 RPS14 RPS15 RPS15A RPS18 RPS19 RPS2 RPS21 RPS23 RPS24 RPS25 RPS27 RPS28 RPS3 RPS3A RPS4X RPS5 RPS6 RPS7 RPS8 RPS9 RPSA RRAS RRBP1 RTCB RTN1 RTN3 RTN4 RTN4RL2 RTRAF RUFY3 RUVBL1 RUVBL2 RYR2 S100A1 S100A11 S100A13 S100A16 S100A6 S100A8 S100A9 S100B SAFB SAR1B SARNP SARS1 SARS2 SBDS SCAI SCAMP1 SCAMP3 SCARB2 SCCPDH SCFD1 SCG2 SCG3 SCIN SCLY SCP2 SCPEP1 SCRN1 SCRN2 SCRN3 SCYL2 SDC4 SDHA SDHB SEC13 SEC22B SEC23A SEC31A SELENBP1 SELENOF SEPTIN10 SEPTIN11 SEPTIN2 SEPTIN3 SEPTIN4 SEPTIN5 SEPTIN6 SEPTIN7 SEPTIN8 SEPTIN9 SERBP1 SERPINA1 SERPINA3 SERPINB1 SERPINB6 SERPINB9 SERPINC1 SERPIND1 SERPINE2 SERPINF1 SERPING1 SERPINI1 SET SETD3 SETD7 SEZ6L2 SF3B2 SF3B3 SFPQ SFXN1 SFXN3 SFXN5 SGIP1 SGTA SGTB SH3BGRL SH3BGRL2 SH3BGRL3 SH3GL1 SH3GL2 SH3GL3 SH3GLB1 SH3GLB2 SH3KBP1 SHANK2 SHOC2 SHPK SHTN1 SIAE SIRPA SIRT2 SIRT5 SKP1 SLC12A2 SLC12A5 SLC16A1 SLC17A6 SLC17A7 SLC1A2 SLC1A3 SLC1A4 SLC25A11 SLC25A12 SLC25A22 SLC25A3 SLC25A4 SLC25A5 SLC2A13 SLC2A3 SLC30A1 SLC32A1 SLC3A2 SLC44A1 SLC4A4 SLC6A1 SLC6A11 SLC6A17 SLC7A14 SLC8A1 SLC8A2 SLC9A1 SLK SMARCC2 SMS SNAP25 SNAP29 SNAP91 SNAPIN SNCA SNCB SNCG SND1 SNRPD3 SNTA1 SNTB1 SNX1 SNX2 SNX4 SNX5 SNX6 SOD1 SOD2 SOD3 SORBS1 SORD SORT1 SPAG9 SPARC SPARCL1 SPART SPP1 SPR SPTAN1 SPTB SPTBN1 SPTBN2 SRA1 SRCIN1 SRGAP2 SRGAP3 SRI SRM SRP14 SRP54 SRP68 SRP72 SRP9 SRPK2 SRRT SRSF3 SSB SSBP1 SSR1 ST13 STAM STIP1 STK24 STMN1 STMN3 STOM STOML2 STRAP STRN STRN3 STUB1 STX12 STX1A STX1B STX7 STX8 STXBP1 STXBP3 SUB1 SUCLA2 SUCLG1 SUCLG2 SUGT1 SULT4A1 SUMF2 SUMO3 SUOX SV2A SV2B SVIP SYAP1 SYN1 SYN2 SYN3 SYNCRIP SYNE1 SYNGR1 SYNJ1 SYNPO SYP SYT1 SYT7 TACC1 TAGLN TAGLN2 TAGLN3 TALDO1 TANGO2 TARS1 TATDN1 TAX1BP3 TBC1D13 TBC1D24 TBC1D5 TBCA TBCB TBCE TCP1 TF TFAM TFG TFRC TGOLN2 THOP1 THTPA THUMPD1 THY1 THYN1 TIAM2 TIGAR TIMM13 TIMM44 TIMM50 TIMM8A TIPRL TJP1 TJP2 TKFC TKT TLN1 TLN2 TMED10 TMEM132A TMEM163 TMEM65 TMLHE TMOD1 TMOD2 TMPO TMT1A TMX3 TMX4 TNC TNPO1 TNR TOLLIP TOM1 TOM1L2 TOMM70 TOP2B TPD52 TPD52L1 TPD52L2 TPI1 TPM1 TPM3 TPM4 TPP1 TPP2 TPPP TPPP3 TPR TPRG1L TPT1 TRAP1 TRIM2 TRNT1 TSC22D1 TSG101 TSLIG3B TSN TSNAX TSPAN15 TST TTC1 TTPAL TTR TUBA1A TUBA4A TUBA8 TUBB TUBB2A TUBB3 TUBB4A TUBB4B TWF1 TWF2 TXN TXN2 TXNDC17 TXNL1 TXNRD1 U2AF2 UAP1 UBA1 UBA2 UBA3 UBA6 UBAP2L UBB UBE2H UBE2K UBE2L3 UBE2M UBE2N UBE2O UBE2V2 UBE3A UBFD1 UBL4A UBQLN1 UBQLN2 UBQLN4 UBR4 UBXN1 UCHL1 UCHL3 UFC1 UFD1 UFM1 UGGT1 UGP2 UQCC2 UQCRB UQCRC1 UQCRC2 UQCRFS1 UROD USO1 USP14 USP15 USP5 USP7 USP9X VAC14 VAMP1 VAMP2 VAPA VAPB VARS1 VASP VAT1 VAT1L VBP1 VCAN VCL VCP VDAC1 VDAC2 VGF VIM VPS13A VPS13C VPS26A VPS26B VPS28 VPS29 VPS35 VSNL1 VTA1 VWA5A VWF WARS1 WASF1 WASF3 WASHC1 WASHC2A WASL WBP2 WDFY1 WDR1 WDR37 WDR44 WDR45B WDR47 WDR48 WDR7 WDR77 WFS1 WNK1 XPNPEP1 XPO1 XPO7 XPOT XRCC5 XRCC6 XRN2 YARS1 YBX1 YKT6 YWHAB YWHAE YWHAG YWHAH YWHAQ YWHAZ ZER1 ZRANB2 ZYG11B
Column: mmc1.xlsx-S1c_Quantified_Proteins-Unnamed_2

Paper: PMC10700869 (part 1 of 2)
